Paper: PMC5356591
Gene lists read by software from the paper's tables and supplementary files (Rummagene). Names were converted to human gene symbols, whatever the organism studied; row order is not kept.

Column: oncotarget-07-68803-s005.xlsx-Foglio1-Unnamed_1
Caption: PCR using SYBR-Green was performed as described previously [62] using the primers reported in **Supplementary Table S4**
Genes (10): ACTB, B2M, CCL2, CXCL1, CXCL2, GAPDH, HPRT1, KISS1, MMP1, PTGS2

Column: oncotarget-07-68803-s002.xlsx-Foglio1-Gene_Symbol
Caption: amplification of chr:5p14.1-15.33. The list of genes contained in this region is reported in **Supplementary Table S1**
Genes (1731): AARS2, ABAT, ABCA5, ABCF2, ABCG1, ABCG2, ABHD2, ABI3BP, ACAA1, ACADL, ACADSB, ACBD3, ACBD5, ACOT2, ACOT4, ACOT8, ACOX2, ACTG2, ACTN1, ACTRT3, ADAMTS15, ADAMTS6, ADCK1, ADGRA3, ADGRD1, ADGRF5, ADGRL3, ADIRF, ADK, ADO, ADORA2B, ADTRP, AFAP1L2, AFF3, AFG3L2, AGR2, AHNAK, AHR, AHRR, AIFM2, AIG1, AJUBA, AK2, AK5, AK9, AKAP1, AKAP13, AKR1C2, AKR1C3, ALCAM, ALDH3A1, ALDH5A1, ALG13, ALG14, ALKBH1, ALMS1, ALPP, ALS2, AMOT, AMPH, ANAPC13, ANAPC7, ANGEL1, ANGEL2, ANK1, ANKHD1, ANKRD13A, ANKRD13C, ANKRD26, ANKRD30B, ANO2, ANO3, ANO5, ANP32A, ANTXR2, ANXA1, ANXA10, AOPEP, AOX1, AP1S2, AP3M1, AP4S1, AP5M1, APBB1IP, APEH, APEX2, API5, APOA1, APOL3, APOLD1, APPBP2, APTX, ARAF, ARB2A, AREG, ARF6, ARHGAP10, ARHGAP18, ARHGAP19, ARHGAP29, ARHGAP30, ARHGAP32, ARHGAP5, ARHGAP6, ARHGEF12, ARHGEF39, ARID1A, ARID4B, ARIH1, ARIH2, ARK2C, ARL17A, ARL5B, ARMCX4, ARMH3, ARNT2, ARSK, ARV1, AS3MT, ASAP1, ASB13, ASCC1, ASMTL, ASPH, ASTN2, ATF7IP2, ATG10, ATG3, ATG7, ATL1, ATL2, ATP10A, ATP10D, ATP11A, ATP1B1, ATP2A2, ATP2B1, ATP5MC1, ATP5MJ, ATP5PD, ATP6V0E1, ATP8A1, ATP9B, ATPAF1, ATRNL1, ATRX, ATXN3, AURKB, AVPI1, AZGP1, AZI2, B9D1, BABAM2, BACH1, BAG1, BAG2, BAGE, BAIAP2, BAMBI, BANK1, BASP1, BAZ2A, BBS7, BCAP29, BCCIP, BCL11A, BCL2A1, BCLAF1, BDH1, BDNF, BEND4, BEX5, BICRAL, BIRC3, BMP2, BMP2K, BMP4, BMPR2, BOD1L1, BOLA1, BORCS7, BPNT2, BRCA1, BRCC3, BRF1, BRIP1, BRWD1, BTBD3, BTBD6, BTBD7, BTG3, BYSL, C10orf88, C16orf54, C17orf75, C19orf12, C1orf53, C2CD2L, C4BPB, C8orf34, C8orf48, C9orf40, C9orf72, C9orf85, CA12, CABYR, CACNA1D, CACNA2D1, CACNA2D3, CACYBP, CALU, CAMK2D, CAMK4, CAMSAP1, CAMSAP2, CAND1, CAP2, CAPS2, CARNMT1, CASP1, CASP7, CBLN2, CBX1, CCAR1, CCAR2, CCDC167, CCDC18, CCDC190, CCDC50, CCDC6, CCDC8, CCDC80, CCDC82, CCDC85B, CCDC88A, CCDC88C, CCL2, CCL5, CCN2, CCND2, CCND3, CCNH, CCNQ, CCNY, CCPG1, CCR1, CCRL2, CCT5, CCT6B, CD151, CD163L1, CD24, CD2AP, CD33, CD55, CD58, CD59, CD9, CD96, CDC123, CDC16, CDC25A, CDC26, CDC27, CDC42BPA, CDC50A, CDC50B, CDCA7, CDH12, CDH13, CDH18, CDH19, CDH4, CDIN1, CDK12, CDK15, CDK17, CDK20, CDKL1, CDKN2C, CDKN3, CDT1, CEMIP, CEMIP2, CENPH, CENPI, CENPQ, CENPV, CEP112, CEP128, CEP350, CEP43, CEP55, CEP85, CEP95, CERT1, CFAP46, CFAP70, CFB, CFH, CFHR1, CGRRF1, CH25H, CHCHD7, CHDH, CHMP1B, CHMP4A, CHRDL1, CHRM3, CHST15, CHST3, CHST9, CHURC1, CKB, CLIC5, CLIC6, CLIP1, CLTRN, CMTM1, CMTR1, CNKSR3, CNOT10, CNOT2, CNPY3, CNST, CNTNAP2, CNTNAP3, COA8, COCH, COL11A1, COL27A1, COL3A1, COL4A5, COL4A6, COL5A1, COL5A2, COL6A3, COL8A1, COLGALT2, COQ4, CORO2A, CORO2B, COTL1, COX11, COX15, CPA4, CPAP, CPEB3, CPEB4, CPOX, CPS1, CPSF6, CRAT, CREB1, CREB3L2, CREB5, CREM, CRIM1, CRISPLD1, CRISPLD2, CRLF3, CSAG2, CSF2, CSF2RB, CSNK2A1, CST1, CST2, CST4, CSTF2T, CT45A1, CT55, CTAG1B, CTAG2, CTBP2, CTBS, CTDSPL, CTHRC1, CTNNA2, CTPS2, CTSA, CTSS, CUEDC2, CUL2, CUL4A, CUTC, CUZD1, CWF19L1, CXADR, CXCL11, CXCL2, CXCL8, CXXC4, CXXC5, CYB561A3, CYB5A, CYP24A1, CYTIP, DAAM1, DAAM2, DACH1, DAPK1, DBH, DCAF12L1, DCLK1, DCLRE1C, DCP1B, DCPS, DDHD1, DDX31, DDX5, DDX50, DECR1, DENND2A, DENND4C, DEPP1, DGKG, DHCR7, DHFR2, DHRS2, DHTKD1, DICER1, DIDO1, DIP2C, DIPK1B, DLG5, DMAC2L, DMXL1, DNA2, DNAAF2, DNAJA1, DNAJB12, DNAJC6, DNAJC9, DNM3, DNMT3A, DNPH1, DOCK1, DOCK5, DOP1B, DPCD, DPF3, DPH1, DPM3, DPYSL2, DRC9, DST, DTNA, DTX3, DUSP16, DYNC1H1, DYNC1I2, DYNC2I2, DYNLL2, ECHDC3, ECPAS, EDIL3, EDNRB, EDRF1, EEA1, EEF1A2, EFNB2, EHBP1, EHBP1L1, EHHADH, EIF2AK4, EIF4EBP2, EIF5, EIF5A2, ELMO1, ELMOD1, ELOVL1, ELP5, ELP6, EML5, ENPP2, ENPP4, ENTR1, EOLA2, EPB41L3, EPC1, EPCAM, EPHA3, EPHA5, EPHB2, EPSTI1, ERC1, ERCC4, ERCC6, ERLEC1, ERLIN1, ERRFI1, ESD, ESM1, ETFB, EVI2A, EVI2B, EXO5, EXOC5, EXOC6, EXOG, EXOSC3, EXT1, EYA3, EYA4, EZR, F12, F2RL2, F8A1, F9, FABP6, FAHD2A, FAM107B, FAM120AOS, FAM120C, FAM135A, FAM13C, FAM149B1, FAM161B, FAM167A, FAM199X, FAM222A, FAM3B, FAN1, FANCD2OS, FANCG, FANCI, FAS, FBP1, FBXL13, FBXL16, FBXL7, FBXO25, FBXO32, FBXO9, FCHSD2, FECH, FERMT1, FGD6, FGF1, FGF13, FGG, FHOD3, FIBCD1, FIBP, FKBP14, FKBP15, FKBP1A, FKBP5, FKBP7, FLG, FLNB, FMC1, FMNL2, FMNL3, FMR1, FN1, FNBP1, FOXF2, FOXP4, FOXQ1, FREM2, FRMD3, FRMD4A, FRY, FSAF1, FTL, FUBP1, FUBP3, FUNDC2, FUT8, FXN, FYRD1, FZD7, FZD8, GABPB2, GABRE, GALNT1, GALNT12, GALNT7, GARRE1, GAS7, GATA3, GBP1, GCC2, GCLM, GCNT1, GDAP1, GDPD5, GEMIN4, GFPT2, GFUS, GGT1, GID4, GIGYF2, GINS4, GJA5, GLB1L, GLIPR1, GLIS3, GLRX3, GM2A, GMFG, GMPS, GNAI1, GNAS, GNE, GNGT2, GNL3L, GOLT1B, GOSR2, GPALPP1, GPAM, GPER1, GPHN, GPM6A, GPN2, GPNMB, GPR107, GPR137C, GPR153, GPR158, GPR176, GPRC5A, GPRC5B, GPRC5C, GPX7, GRB10, GRM5, GRM7, GSTO2, GTF2A2, GTF3C2, GTPBP2, GTPBP4, GUSB, GYG2, GZMA, H2AZ2, HACD1, HAUS2, HAUS6, HAUS8, HBEGF, HDAC8, HECTD1, HECTD2, HECTD4, HECW2, HELLS, HELZ, HERC4, HHEX, HIF1AN, HIPK2, HLCS, HMGA2, HMGCS1, HMGN5, HMMR, HNMT, HNRNPD, HNRNPF, HNRNPM, HOOK1, HOXB7, HOXB9, HPS1, HRH1, HS2ST1, HS6ST2, HSD3B7, HSDL2, HSP90B1, HSPA12A, HSPA13, HSPA14, HSPA1A, HSPH1, HTATIP2, HTR1F, HTR2C, HYI, ICAM2, ICE1, ID1, ID3, ID4, IDH3G, IDI2, IDS, IER5, IFFO1, IFI16, IFI27, IFI44, IFIT1, IFIT2, IFIT3, IFIT5, IFRD1, IGF2BP3, IGFBP5, IGFBP6, IGSF3, IKBKG, IL11, IL13RA2, IL17D, IL17RB, IL1B, IL1RAPL1, IL6R, IL6ST, IMPDH2, INHBA, INHBB, INSIG1, INTS3, IPO9, IQGAP1, IRAK2, IRF7, IRS1, IRX1, IRX3, ISCU, ITGA10, ITGA2, ITGA7, ITGAV, ITGB2, ITGB3BP, ITGB8, ITGBL1, ITM2A, ITPK1, ITPR1, ITPR2, JMJD1C, JPH1, JPT1, JRKL, JUP, KANSL1, KAT2B, KAZALD1, KBTBD11, KCNMB3, KCTD1, KCTD12, KCTD14, KCTD4, KIFAP3, KIN, KISS1, KITLG, KLC1, KLF12, KLF13, KLF2, KLHDC3, KLHL24, KLHL42, KLHL5, KLHL7, KLRC2, KLRC3, KMT2A, KMT2C, KPNA6, KRR1, KRTAP2-1, KRTAP4-8, KTI12, L2HGDH, L3HYPDH, LAIR2, LAMA1, LAMA4, LAMC2, LARP1B, LARP4B, LARS2, LAT2, LCP1, LCT, LDB2, LEPR, LFNG, LHFPL2, LHFPL6, LHX4, LHX9, LILRB1, LIMD1, LINGO2, LIPA, LIPG, LITAF, LOC102724197, LOX, LOXL4, LPIN1, LPIN2, LPL, LRATD1, LRCH2, LRIG2, LRPAP1, LRR1, LRRC20, LRRC34, LRRC37A, LRRC42, LRRN1, LRTM1, LSG1, LTBP1, LTBP3, LUM, LUZP1, LY6G5C, LY75, LYPD1, MACROH2A1, MAD2L1BP, MAGEA1, MAGEA12, MAGEA2, MAGEA2B, MAGEA3, MAGEA6, MAGEC1, MAGED4, MAGEH1, MAL2, MAN1C1, MANEA, MAOA, MAP1B, MAP2, MAP3K14, MAP3K15, MAP3K20, MAP3K5, MAP3K8, MAP4, MAP4K4, MAPK13, MAPK1IP1L, MAPK8, MARCKS, MARK1, MARK3, MATCAP2, MATN2, MBNL2, MBP, MCAM, MCF2, MCM10, MCTP2, MDFIC, MDGA2, MECOM, MED10, MED22, MED27, MED6, MED8, MEF2A, MEF2C, MELK, MEST, METTL3, MEX3B, MGLL, MILR1, MKNK1, MKX, MLH1, MLH3, MLLT10, MMP1, MMP3, MOB3B, MORC4, MOSMO, MPP7, MPRIP, MPV17, MPV17L2, MPZL2, MR1, MRPL14, MRPL2, MRPL27, MRPL37, MRPL4, MRPL43, MRPL50, MRPL58, MRPS10, MRPS16, MRPS18A, MRPS21, MRPS23, MRPS6, MS4A4A, MSI2, MSMO1, MTCP1, MTERF4, MTFP1, MTHFD2L, MTMR1, MTNAP1, MTO1, MTPAP, MTRF1, MTRR, MUC1, MUC15, MXD4, MYCT1, MYEF2, MYEOV, MYH10, MYL9, MYO19, MYO5A, MYO6, MYOM2, MYRIP, NAA35, NAB1, NALCN, NANOS1, NAPEPLD, NAT1, NAV2, NBPF1, NCAM2, NCBP1, NCF2, NCKAP1L, NCOA3, NDFIP2, NDRG2, NDUFAF1, NDUFS6, NEDD4L, NEGR1, NEK4, NEK9, NEMF, NFATC1, NFATC2IP, NFIC, NFKBIA, NFKBIZ, NFX1, NFYA, NGFR, NHLRC2, NIBAN1, NICN1, NIN, NINJ2, NIPSNAP3A, NKIRAS1, NKX2-1, NLGN4X, NLRC5, NLRP2, NME1, NME5, NME6, NMNAT2, NMRK1, NNT, NOC3L, NOG, NOL11, NPAS2, NQO1, NR2F1, NR2F2, NR3C2, NRDE2, NRIP1, NRK, NRP1, NRP2, NSD2, NSMCE4A, NSUN2, NT5C2, NT5E, NTMT1, NTN4, NUB1, NUDT13, NUDT2, NUDT5, NUFIP1, NUFIP2, NUP214, NUP85, NUS1, NXF2, OAF, OARD1, OAS1, OAS2, OASL, OBI1, OCIAD2, OPN3, OPTN, ORMDL1, OSBPL10, OSBPL8, OTULINL, OXCT1, OXTR, P2RX5, P2RY10, P3H2, PAFAH1B1, PAFAH1B2, PAGE5, PAK6, PALS1, PANK1, PANX1, PAPPA, PAQR5, PAQR8, PARD3, PARD6B, PARD6G, PARM1, PAXBP1, PBLD, PCDH20, PCDH7, PCDHB7, PCF11, PCGF5, PCNX4, PCTP, PDCD11, PDCD6, PDCL, PDE10A, PDE1C, PDE8B, PDGFA, PDGFD, PDIA3, PDIA5, PDS5A, PDSS1, PELO, PELP1, PEX5L, PFAS, PFN2, PGBD3, PGGT1B, PGK1, PGM2, PGM3, PGM5, PGPEP1, PHACTR2, PHF10, PHF11, PHF2, PHF20, PHF20L1, PIERCE1, PIERCE2, PIGB, PIGS, PIK3AP1, PIK3CD, PIK3CG, PIK3R1, PIMREG, PINX1, PIR, PITPNA, PKP4, PLA2G4A, PLAAT3, PLAAT4, PLAC8, PLAT, PLAUR, PLCB1, PLCE1, PLCL2, PLD5, PLEKHA2, PLEKHA7, PLIN2, PLK1, PLK2, PLLP, PLPP3, PLPP5, PLXDC2, PLXNC1, PMAIP1, PMEPA1, PMPCA, PNISR, PNMA2, PNN, PNPO, PNRC1, POGLUT2, POLE2, POLH, POLR1C, POLR2L, POLR3A, POLR3C, POP5, POU2F2, POU3F2, PPARD, PPARG, PPFIBP1, PPIE, PPIL1, PPM1B, PPM1D, PPM1E, PPP1R3C, PPP2R2C, PPP2R2D, PPP2R3C, PPP2R5C, PPP3CB, PPP4R3A, PPP6C, PPTC7, PREPL, PRG4, PRICKLE1, PRICKLE4, PRIM2, PRKAA2, PRKACB, PRKCA, PRKD3, PRLR, PRMT2, PROM2, PROS1, PROSER1, PROSER2, PRPF40A, PRPF40B, PRRC2C, PRRG4, PRRT1, PRRT3, PRSS2, PRTFDC1, PSD3, PSPC1, PSTPIP2, PTBP2, PTBP3, PTEN, PTGER4, PTGES, PTGFRN, PTGR1, PTGR2, PTGS2, PTK7, PTPN22, PTPRB, PTPRG, PTPRR, PTPRZ1, PWWP2A, PWWP2B, PWWP3B, PXN, PXYLP1, PYCARD, PYGL, PYROXD2, QKI, QNG1, QPCT, RAB15, RAB18, RAB20, RAB27A, RAB30, RAB31, RAB40B, RAB9B, RABEP1, RAD21, RAD51B, RAD51C, RAD9B, RANGRF, RAP2A, RASD1, RASGRP3, RAVER2, RB1, RBM11, RBM17, RBM25, RBM39, RBM8A, RBPMS, RC3H2, RCSD1, RECK, REEP1, RESF1, RFC3, RFX3, RFXAP, RGMB, RGS3, RGS4, RGS7, RHBDL2, RHOD, RHOJ, RHOU, RIF1, RIGI, RIOK1, RMDN1, RMDN2, RMI1, RNASE1, RNASET2, RNF182, RNF20, RNF24, RNF38, RNF8, RNLS, ROBO4, RORA, RPL10, RPL10L, RPL13, RPL15, RPL22L1, RPL35A, RPL39L, RPL5, RPL7L1, RPP25L, RPP30, RPP38, RPS23, RPS24, RPS29, RPS6, RPUSD3, RRAD, RRAGA, RRP36, RRS1, RSF1, RSU1, RTKN2, RUNDC3B, RUNX2, RUSC1, RXRA, RYR1, S100A2, S100A4, S100P, S1PR3, SACS, SAGE1, SAMSN1, SAP30BP, SAP30L, SAR1A, SART3, SAT1, SAV1, SBF1, SBF2, SC5D, SCAMP1, SCD, SCG2, SCG5, SCIN, SCP2, SCRN2, SDK1, SDR16C5, SEC14L1, SEC22C, SEC24D, SEC31A, SEC63, SECISBP2, SEMA4D, SEPHS1, SEPSECS, SERBP1, SERINC2, SERINC3, SERPINA1, SERPINA3, SERPINB1, SERPINB2, SERPINE1, SERPINE2, SESN3, SETD2, SETDB1, SF3B1, SFMBT1, SFN, SFXN4, SGMS1, SGO1, SGPL1, SH3KBP1, SHB, SHISA2, SHOX2, SHROOM2, SIL1, SIM2, SINHCAF, SIRT5, SIVA1, SIX1, SKA2, SLC12A7, SLC14A1, SLC16A2, SLC16A6, SLC20A1, SLC25A20, SLC25A29, SLC25A51, SLC25A53, SLC2A10, SLC2A12, SLC30A1, SLC31A2, SLC35D1, SLC35D2, SLC35F3, SLC38A1, SLC38A12, SLC39A11, SLC5A3, SLC71A2, SLC7A5, SLC9A3, SLCO3A1, SLF2, SLITRK1, SLITRK6, SMAD2, SMAD6, SMARCA2, SMARCC1, SMARCD2, SMC2, SMC5, SMUG1, SMURF2, SNAI2, SNAPC1, SNCAIP, SNED1, SNTB1, SNW1, SNX11, SNX12, SOCS2, SOD2, SON, SORBS2, SORCS3, SORD, SORL1, SOX2, SP100, SP140, SP2, SPANXA1, SPANXC, SPART, SPC24, SPIN2B, SPINK4, SPOCK1, SPOCK3, SPOP, SPOUT1, SPTLC2, SPTSSA, SRD5A1, SREK1, SRF, SRPX, SRPX2, SRR, SRSF1, SS18L2, SSH2, SSNA1, SSPN, SSRP1, SSTR1, SSX1, SSX2, SSX3, SSX4, SSX5, ST18, ST3GAL5, ST7L, STAC, STAMBPL1, STARD4, STAU2, STC1, STEAP2, STIL, STK17B, STK32C, STK38, STOML2, STRADA, STRIP2, STUB1, STX4, STX7, STXBP4, STXBP6, SUCLA2, SUPT20H, SUPT3H, SUPT4H1, SUPV3L1, SURF6, SUSD1, SUSD4, SUSD5, SYNGR1, SYNJ2BP, SYT1, SYT15, SYT9, SYTL2, SYTL4, SZRD1, TAF12, TAF8, TAF9B, TANC2, TAP1, TASOR, TASOR2, TBC1D2, TBC1D32, TBC1D4, TBC1D5, TBCC, TC2N, TCAIM, TCEAL1, TCF12, TCF4, TCN1, TDO2, TDP1, TDRD3, TEDC1, TENM4, TENT4A, TENT5A, TESPA1, TEX10, TEX2, TFAP2A, TFDP1, TFF1, TFF2, TFPI, TFPI2, TGFA, TGFB2, TGFBI, TGFBR1, TGIF2LY, TGM2, THAP6, THBS1, THBS2, THEM4, THRB, THYN1, TIMM22, TIMM23, TIMM9, TIMP1, TIMP3, TKT, TLE1, TLN1, TLN2, TLR3, TM2D1, TM7SF3, TMBIM4, TMC5, TMCC3, TMED4, TMEM108, TMEM132A, TMEM234, TMEM237, TMEM242, TMEM254, TMEM260, TMEM41B, TMEM42, TMEM43, TMEM45A, TMEM45B, TMEM47, TMEM79, TMLHE, TMPRSS15, TMT1B, TMX4, TNC, TNFRSF10D, TNFRSF11A, TNFSF13B, TNFSF15, TNIK, TNRC6B, TOP1, TOR1A, TOX, TPBG, TPP1, TPTE, TRAF3IP2, TRAIP, TRDMT1, TRERF1, TREX1, TREX2, TRIB2, TRIM13, TRIM14, TRIM16, TRIM32, TRIM9, TRIO, TRIP11, TRIP13, TRMO, TRNAU1AP, TRNT1, TRPC1, TRPS1, TSGA10, TSPAN14, TSPAN5, TSPAN8, TSPAN9, TSPYL5, TTC14, TTC3, TTC39C, TTC8, TTC9, TTLL11, TUBD1, TUBGCP3, TUSC3, TUT4, TXK, TXNDC15, TXNDC16, TXNDC5, TYSND1, UBE2I, UBE2Z, UBQLN1, UBR2, UBR7, UGGT2, ULK2, UNC13B, UNC5D, UPF1, UPF2, UPF3A, URM1, UROS, USP34, USP36, USP54, USP6NL, UTP6, VAMP7, VBP1, VCL, VCPKMT, VIPR1, VNN1, VPS37A, VSIR, VSTM2L, VTI1A, VTI1B, VWA5A, WAC, WAPL, WASHC4, WDHD1, WDR17, WDR33, WDR4, WDR5, WDR53, WDR77, WDR89, WFS1, WNT3, WNT5A, XAGE3, XPA, XPNPEP1, XRCC4, YIF1B, YLPM1, YME1L1, YY1, YY1AP1, ZBTB1, ZBTB18, ZBTB25, ZBTB38, ZBTB40, ZC3H7A, ZC3H8, ZC3HAV1, ZDHHC11, ZDHHC15, ZDHHC21, ZDHHC6, ZFP3, ZFP69, ZFP91, ZFPM2, ZKSCAN1, ZKSCAN7, ZMIZ1, ZMYM3, ZMYND11, ZMYND8, ZNF107, ZNF114, ZNF117, ZNF175, ZNF177, ZNF232, ZNF239, ZNF286A, ZNF292, ZNF300, ZNF32, ZNF326, ZNF329, ZNF365, ZNF385B, ZNF397, ZNF410, ZNF415, ZNF431, ZNF442, ZNF451, ZNF485, ZNF488, ZNF492, ZNF510, ZNF511, ZNF512B, ZNF519, ZNF567, ZNF594, ZNF599, ZNF616, ZNF622, ZNF658, ZNF682, ZNF703, ZNF708, ZNF839, ZNF91, ZNRF1, ZRANB3, ZSCAN5A, ZSWIM6, ZYG11A, ZZEF1

Column: oncotarget-07-68803-s003.xlsx-Supp_Table1-Genes_chr_5p14_1-15_33
Caption: were significantly up- and downregulated, respectively, in LT cells as compared to 231 cells (**Supplementary Table S2**)
Genes (62): ADAMTS16, ADCY2, AHRR, ANKH, ANKRD33B, ATPSCKMT, BASP1, BRD9, CCDC127, CCT5, CDH10, CDH12, CDH18, CEP72, CFAP90, CLPTM1L, CMBL, CTNND2, DAP, DNAH5, EXOC3, FASTKD3, FBXL7, ICE1, IRX1, IRX2, IRX4, LPCAT1, LRRC14B, MARCHF11, MARCHF6, MED10, MRPL36, MTRR, MYO10, NDUFS6, NKD2, NSUN2, OTULIN, OTULINL, PDCD6, PLEKHG4B, PRDM9, RETREG1, ROPN1L, SDHA, SEMA5A, SLC12A7, SLC6A18, SLC6A19, SLC6A3, SLC9A3, SRD5A1, TAS2R1, TENT4A, TERT, TPPP, TRIO, TRIP13, UBE2QL1, ZDHHC11, ZNF622
